Paper: PMC4558430
Gene lists read by software from the paper's tables and supplementary files (Rummagene). Names were converted to human gene symbols, whatever the organism studied; row order is not kept.

Column: BMRI2015-391475.nxml--Common_network_marker_of_early-stage_and_late-stage_liver_cancer
Caption: Supplementary Tables S3. Table 4 shows the top 30 proteins of the total stage. **Table 5**  The intersection of the total-stage liver cancer with our previous resultBUB1BCDC20CDK2CUL3E2F1ESR1HDAC4HGSMYCPCNAPRKDCSMARCA4SUMO1TRAF2UBC
Genes (27): AURKA, CDK1, SUMO1, DNMT1, EZH2, TOPBP1, MCM2, BUB1B, APP, CEP250, ESR1, E2F1, NSD2, HGS, SIRT7, UBC, ELAVL1, KRTAP10-5, H2AX, CDC20, COPS5, PCNA, OTX1, AURKB, MCM4, KPNA2, SPRY2

Column: BMRI2015-391475.nxml--Protein
Genes (15): CDC20, SMARCA4, PCNA, HGS, MYC, SUMO1, PRKDC, UBC, BUB1B, E2F1, HDAC4, CDK2, ESR1, CUL3, TRAF2
